Paper: PMC5846775
Source: Rummagene, which extracts columns of genes from supplementary tables. Genes are given as human symbols even where the study used another organism, and not in the table's order.

Column: pone.0193943.s002.xlsx-Quantified_proteins-Unnamed_3
Caption: of 1081 proteins as differentially expressed between IBS, UC and HC (Fig 2, see **S2 Table**)  Quantified proteins in mucosal biopsy supernatants.(XLSX)  Click here for additional data file
Genes (946): A1BG, A2M, A2ML1, AARS1, ABHD14B, ACAA2, ACADM, ACAT2, ACE, ACE2, ACO1, ACO2, ACOX1, ACP1, ACP3, ACP7, ACTB, ACTC1, ACTN1, ACTN4, ACTR2, ACY1, ADH1B, ADH1C, ADH5, ADK, ADPRS, AFM, AGA, AGMAT, AGR2, AGR3, AGT, AHCY, AHCYL2, AHNAK, AHSG, AIMP1, AK2, AKR1A1, AKR1B1, AKR1B10, AKR1C3, ALAD, ALDH1A1, ALDH1A3, ALDH1B1, ALDH2, ALDH5A1, ALDH7A1, ALDH9A1, ALDOA, ALDOC, ALOX12B, ALPI, ALYREF, AMBP, AMY2B, ANKHD1, ANP32A, ANP32B, ANP32E, ANPEP, ANXA1, ANXA11, ANXA2, ANXA4, ANXA5, ANXA6, ANXA7, AOC3, AP2A2, AP2B1, APCS, APEH, APEX1, APOA1, APOA2, APOA4, APOB, APOBEC3A, APOD, APOE, APOH, APRT, ARCN1, ARF3, ARG1, ARHGDIA, ARHGDIB, ARPC1A, ARPC2, ARPC3, ARPC4, ARPC5, ARSA, ASAH1, ASAH2, ATIC, ATP1A1, ATP1B1, ATP5F1A, ATP5F1B, ATP5PD, ATP6V1A, ATRN, AZGP1, B2M, BANF1, BCAT2, BDH2, BKGD, BLMH, BLVRA, BLVRB, BPNT1, BRWD1, BSG, BUB3, BZW2, C1QB, C1QC, C3, CA1, CA2, CALR, CALU, CAP1, CAPN1, CAPN2, CAPNS1, CAPRIN1, CAPZA1, CAPZA2, CAPZB, CARD18, CASP14, CAST, CAT, CBR1, CBX3, CCDC9, CCT6A, CCT8, CD163, CD177, CD2AP, CD40LG, CD44, CD46, CD5L, CD9, CDC37, CDC42, CDH1, CDHR2, CDHR5, CDV3, CEACAM5, CEACAM7, CELA2A, CELA3A, CELA3B, CES2, CFB, CFH, CFHR1, CFI, CFL1, CFL2, CHL1, CKB, CKMT1A, CLC, CLCA1, CLCA4, CLDN4, CLEC3B, CLIC1, CLTB, CLTC, CLU, CMAS, CMBL, CMPK1, CNBP, CNDP2, CNFN, CNN1, COL14A1, COL18A1, COPA, COPB2, CORO1A, CORO1B, CORO1C, COTL1, COX5A, COX6B1, COX6C, CP, CPA1, CPA2, CPA4, CPB1, CPNE8, CPPED1, CPQ, CRABP2, CRACR2B, CRCT1, CREG1, CRIP1, CRIP2, CRK, CRYZ, CS, CSN2, CSRP1, CST3, CST6, CSTA, CSTB, CTDSPL2, CTRB2, CTRC, CTSB, CTSC, CTSD, CTSH, CTSL, CTSS, CTSV, CTSZ, CUZD1, CYCS, DBI, DBNL, DCD, DDAH1, DDAH2, DDC, DDT, DECR1, DES, DHRS11, DLAT, DLD, DLST, DMBT1, DNPEP, DPEP1, DPP3, DPP4, DPP7, DPYSL2, DPYSL3, DSC1, DSC2, DSC3, DSG1, DSG2, DSG3, DSP, DSTN, DUT, ECH1, ECHS1, ECI1, ECM1, EDF1, EEA1, EEF1A1, EEF1B2, EEF1D, EEF1G, EEF2, EFHD2, EHD2, EIF2S1, EIF3I, EIF3L, EIF4A1, EIF4H, EIF5A2, EIF6, ELAVL1, EML2, ENDOD1, ENO1, ENO2, ENPEP, ENPP7, EPC1, EPPK1, EPRS1, EPX, ERAP1, ERH, ERO1A, ERP29, ESD, ETFB, ETHE1, EVPL, EWSR1, EZR, F13A1, F2, FABP1, FABP2, FABP4, FABP5, FABP6, FAH, FAHD1, FBLN1, FBP1, FCGBP, FERMT2, FGA, FGB, FGG, FH, FHL1, FKBP1A, FKBP3, FKBP4, FLG, FLG2, FLNA, FLNB, FLNC, FN1, FSCN1, FTL, FUBP1, FUCA1, FUS, GAA, GALM, GAPDH, GC, GDI1, GDI2, GFUS, GGCT, GGH, GLB1, GLIPR2, GLO1, GLOD4, GLUD1, GLUL, GM2A, GMDS, GMFB, GMPR2, GNA13, GNB1, GNPDA1, GOT1, GOT2, GP2, GPI, GPNMB, GPRC5A, GPT, GPX3, GRB2, GSDMA, GSN, GSR, GSS, GSTM3, GSTM5, GSTO1, GSTP1, GUSB, H2AC25, H2AJ, H2BC13, H2BC3, H3-3A, HADH, HADHA, HAGH, HAL, HAPLN1, HARS1, HBA2, HBD, HBG1, HDDC3, HDHD2, HEBP1, HEBP2, HEXA, HEXB, HIBADH, HIBCH, HLA-B, HLA-C, HLA-DRA, HLA-DRB1, HMGB1, HMGCL, HMGCS2, HMOX1, HNRNPA1, HNRNPA2B1, HNRNPA3, HNRNPAB, HNRNPC, HNRNPD, HNRNPF, HNRNPH1, HNRNPH2, HNRNPH3, HNRNPK, HNRNPL, HNRNPM, HNRNPR, HNRNPU, HNRNPUL1, HNRNPUL2, HP, HPRT1, HPX, HRG, HRNR, HSD17B4, HSP90AA1, HSP90AB1, HSP90B1, HSPA1A, HSPA4, HSPA5, HSPA8, HSPA9, HSPB1, HSPD1, HSPE1, HSPG2, HSPH1, IDE, IDH1, IGLL5, IL1RN, IL36G, IL36RN, IL37, IMPA1, IMPA2, IMPDH2, IQGAP1, ITGB1, ITIH2, ITIH4, ITLN1, IVL, JCHAIN, JUP, KCTD12, KIAA0825, KLK10, KLK5, KLK6, KLK7, KNG1, KPNB1, KPRP, KRT1, KRT10, KRT14, KRT16, KRT17, KRT18, KRT19, KRT20, KRT23, KRT31, KRT4, KRT5, KRT6A, KRT6B, KRT77, KRT78, KRT79, KRT8, KRT80, KRT86, KRT9, KRTAP13-4, KTN1, LAMP1, LANCL1, LAP3, LASP1, LCN2, LCP1, LDHA, LDHB, LGALS1, LGALS3, LGALS3BP, LGALS4, LGALS9B, LHPP, LIMA1, LIMS1, LMNA, LMNB1, LPP, LRG1, LSM3, LSM7, LTA4H, LTBP4, LTF, LUM, LXN, LY6D, LYPD3, MACROH2A1, MANF, MAP4, MARCKS, MAT2A, MATR3, MCAM, MDH1, MDH2, ME1, MEP1A, MEP1B, MGAM, MIF, MME, MPST, MRPS22, MSN, MT-CO2, MT1M, MTAP, MTPN, MUC13, MUC2, MUC6, MVP, MYDGF, MYH11, MYH14, MYH9, MYL6, MYL9, MYLK, MYO6, MZB1, NAA16, NAA38, NAALADL1, NAGK, NANS, NAPRT, NARS1, NAXE, NCCRP1, NDRG2, NEDD8, NEU2, NHERF1, NIBAN2, NID1, NIF3L1, NIPSNAP3A, NIT1, NIT2, NME1-NME2, NPC2, NPEPPS, NPM1, NSF, NUCLEOLIN, NUDT5, OGDH, ORM1, ORM2, OSTF1, OTUB1, P4HB, PA2G4, PABPC1, PAFAH1B1, PAFAH1B2, PARK7, PARP4, PBLD, PCBP1, PCCA, PCK2, PCMT1, PCNA, PDCD4, PDCD6IP, PDIA3, PDIA4, PDIA6, PDLIM1, PDLIM3, PDLIM5, PDXK, PEA15, PEBP1, PEPD, PFN1, PGAM1, PGD, PGK1, PGLS, PGM1, PGM2, PGM5, PHGDH, PHPT1, PIGR, PIP, PITHD1, PKM, PKP1, PKP3, PLA2G1B, PLA2G2A, PLBD1, PLD3, PLEC, PLG, PLS1, PLS3, PNLIP, PNP, POF1B, POSTN, PPA1, PPIA, PPIB, PPL, PPP1CB, PPP1R7, PPP2CA, PPP2R1A, PPP5C, PRCP, PRDX1, PRDX2, PRDX3, PRDX4, PRDX5, PRDX6, PREP, PRKCSH, PRMT1, PROCR, PSAPL1, PSMA1, PSMA2, PSMA3, PSMA4, PSMA5, PSMA6, PSMA7, PSMB1, PSMB10, PSMB2, PSMB3, PSMB4, PSMB5, PSMB6, PSMB7, PSMB8, PSMB9, PSMC6, PSMD14, PSMD2, PSMD9, PSME1, PTBP1, PTER, PTGES3, PYCARD, PYGB, PYGL, PZP, QDPR, QPCT, QPRT, QSOX1, RAB10, RAB11B, RAB14, RAB1A, RAB21, RAB25, RAB27A, RAB2A, RAB5B, RAB5C, RAB7A, RAB8A, RAC1, RACK1, RAD23B, RALY, RAN, RAP1B, RBMX, RCC2, REG1A, REG3A, REG4, RGS10, RHOA, RIDA, RNASE1, RNASE2, RNASE3, RNASE7, RNASET2, RNH1, RNPEP, RPIA, RPL12, RPL14, RPL21, RPL27, RPL30, RPL5, RPL6, RPL7, RPL7A, RPL8, RPLP0, RPN1, RPS10, RPS11, RPS12, RPS13, RPS14, RPS15A, RPS16, RPS18, RPS19, RPS2, RPS20, RPS24, RPS27A, RPS3, RPS3A, RPS4X, RPS5, RPS7, RPS8, RPS9, RPSA, RRBP1, RSU1, S100A10, S100A11, S100A14, S100A16, S100A4, S100A6, S100A7, S100A8, S100A9, S100P, SAR1A, SARNP, SBSN, SCGB1D2, SCIN, SCRN1, SCRN2, SDHA, SDR9C7, SEC13, SELENBP1, SEPTIN11, SEPTIN7, SERPINA1, SERPINA12, SERPINA3, SERPINA6, SERPINA7, SERPINB1, SERPINB12, SERPINB4, SERPINB5, SERPINB6, SERPINB7, SERPINB9, SERPINC1, SERPINF1, SERPINF2, SERPING1, SF1, SFN, SFPQ, SH3BGRL, SH3BGRL2, SH3BGRL3, SH3KBP1, SHMT1, SI, SIAE, SLC25A3, SLC25A5, SLC26A2, SLC26A3, SMARCC2, SMPD1, SMPDL3A, SMS, SND1, SNRPB, SNRPD1, SNRPD2, SNRPF, SOD1, SOD2, SOD3, SORD, SPINK1, SPRR1B, SPRR2D, SPRR2E, SPRR3, SPRR4, SPTAN1, SPTBN1, SRI, SRSF1, SRSF3, SRSF7, SSB, SSR4, ST13, ST14, STAT3, STIP1, STMN1, STX7, SUB1, SUCLG1, SUCLG2, SULT2B1, SUMF2, SUMO3, SUPT16H, SYNCRIP, TAGLN, TAGLN2, TALDO1, TARS1, TBCA, TBCB, TFF2, TFF3, TGM1, TGM3, TIMCC, TKT, TKTL2, TLN1, TMEM109, TMPO, TMPRSS15, TNXB, TPI1, TPP1, TPPP3, TPT1, TREX2, TRIM29, TSNAX, TSPAN8, TST, TSTD1, TTC38, TUBA1B, TUBA4A, TUBB, TUBB2A, TUBB4B, TUFM, TWF2, TXN, TXNDC12, TXNDC17, TXNDC5, TXNL1, TXNRD1, TXNRD2, TYMP, UBA1, UBE2D2, UBE2L3, UBE2NL, UBE2V1, UFM1, UGDH, UGP2, UGT2A3, UQCRB, UQCRC1, UQCRC2, VASP, VCAN, VCL, VCP, VDAC1, VDAC2, VDAC3, VIL1, VIM, VPS26A, VPS29, VPS35, VSIG2, VTN, WARS1, WDR1, WFDC5, XAGE1A, XPNPEP1, XPNPEP2, XRCC5, YWHAB, YWHAE, YWHAG, YWHAH, YWHAQ, YWHAZ, ZG16, ZNF382, ZYX
